Gene lists read by software from the paper's tables and supplementary files (Rummagene). Names were converted to human gene symbols, whatever the organism studied; row order is not kept.

Genes (273): ABCB11, AGTR2, AKAP6, ALB, ALOX5AP, ALOXE3, ANK2, APBA1, APBB1, APLP1, APOD, AQP8, ARRB1, ASCL1, ATP13A4, ATP1A3, ATP1B1, ATP2B2, ATP2B3, ATP6V0D2, ATP6V1B1, ATP6V1G2, BCL2, BEGAIN, BLK, BRINP2, BRS3, BTLA, CACNA1C, CACNA1D, CACNA1E, CACNA1I, CACNG1, CACNG2, CACNG3, CADM3, CALB2, CAMK2A, CARTPT, CD274, CDH12, CDH18, CEND1, CHRM1, CHRNB2, CITED1, CLIC5, CLSTN2, CNGB1, CNIH2, CNR1, CNTFR, CNTN2, CNTNAP4, CPEB3, CPNE5, CPNE6, CRHBP, CRHR1, CRYGC, CYP26B1, DACT3, DCLK2, DCX, DDN, DGKI, DIO3, DKK1, DLG2, DLK1, DMRTA2, DMTN, DOC2B, DRD1, DRD2, DYNC1I1, ELFN1, EMX2, ENC1, EPHB1, FAT4, FGF1, FGF14, GABRB1, GABRG3, GABRR1, GABRR3, GAD2, GLRB, GPR21, GPR37L1, GPR83, GRID1, GRIK1, GRIK2, GRIN1, GRIN2B, GRIN2C, GRIN3A, GRM3, GRM5, GRM7, HCN2, HCRTR1, HCRTR2, HELT, HPCA, HRH1, HTR2A, ID4, INSM1, IRX3, ITGA8, KAT2B, KCNA2, KCNA3, KCNA4, KCNB2, KCNC2, KCNIP1, KCNK10, KCNMA1, KIAA0319, KIF26B, KIRREL3, LGR5, LHX1, LHX5, LMTK1, LRFN2, LRRC4C, LRRC7, LRRTM2, MAPK8IP2, MDGA1, MLIP, MMP28, MT3, MTTP, MYO5A, MYT1, NANOS1, NAPB, NBL1, NCAM1, NCAN, NEFL, NEURL1, NEUROD4, NFASC, NKX6-1, NLGN3, NME5, NNAT, NOG, NOVA1, NPNT, NPPA, NR2E1, NRCAM, NRG1, NRN1, NRP1, NRXN1, NRXN3, NTN1, NTRK1, NTRK2, NTSR1, OMG, ONECUT2, ONECUT3, OPN1SW, OPRM1, P2RX6, PAK3, PALM, PAX2, PAX5, PAX6, PAX7, PBX3, PCDH15, PCDH9, PCSK1, PDE1B, PDE4B, PDE4D, PID1, PIK3R3, PIRT, PITX2, PLA2G5, PLCB1, PLXNA2, PLXNA4, PLXNC1, POU3F2, POU4F1, POU4F2, PPARG, PRELP, PRKN, PROX1, PTGER3, PTPRM, PTPRO, PTPRQ, RAB27B, RAPGEF4, RBP4, RFX4, RNF180, ROBO2, RXFP3, SCHIP1, SCN1A, SCN2A, SCN3A, SCN7A, SEMA3E, SEMA6D, SEPTIN5, SH3GL2, SHANK1, SHH, SHISA7, SIX2, SIX3, SKOR2, SLC12A5, SLC17A8, SLC18A3, SLC1A1, SLC1A2, SLC1A4, SLC22A4, SLC26A1, SLC32A1, SLC6A1, SLC6A5, SLC7A14, SLC8A1, SLCO1C1, SLIT1, SMPD1, SNAP25, SNCA, SNCG, SOX18, SOX5, SPTBN4, STX1B, STXBP1, SYN1, SYNJ1, SYT1, SYT4, SYT7, TAL1, TBX2, TLR9, TMC2, ULK2, UNC5C, UNC79, UNCX, VAMP2, VAX2, WNT4, WNT7A, WNT9B, ZNF467
Column: mmc2.xlsx-Table_S1A-Unnamed_25

Genes (284): ABCB11, ABCD2, ACSL5, AKAP6, AMPH, APBB1, APOD, AQP8, ARRB1, ARRDC3, ASCL1, ASTN1, ATP1A3, ATP1B1, ATP2B2, ATP6V0D2, ATP6V1B1, ATP6V1G2, ATXN1, BARHL2, BCL2, BRINP2, CA12, CACNA1C, CACNA1D, CACNA1E, CACNA1I, CACNG1, CACNG2, CADM3, CALB2, CALY, CAMK2A, CAMK2B, CASQ2, CD8A, CDH11, CDH13, CDH8, CDK5R1, CDK5R2, CHAT, CHRM2, CHRNA2, CHRNA4, CHRNA6, CHST1, CITED1, CLCN4, CLSTN3, CNGA3, CNGB1, CNIH2, CNTFR, CNTN1, CNTN2, CNTN4, COL19A1, CPEB4, CPLX2, CPLX3, CPNE5, CPNE6, CRH, CRHR1, CRIP2, CRYGA, CTNND2, CX3CL1, CXXC4, DCC, DCLK2, DGKI, DMTN, DOC2B, DPP6, DRD1, DRD2, DRD5, DRGX, DSCAM, DYNC1I1, ENPP2, EPB41L1, EPHA5, EPHB1, EPHB3, ERC2, FABP7, FAIM2, FAT4, FGF1, FZD1, GABRB2, GABRR1, GATA3, GDPD5, GLRA1, GLRA3, GPC5, GPR149, GPR21, GPR26, GPR52, GRIA1, GRID1, GRIK1, GRIK2, GRIK3, GRIN1, GRIN2C, GRM7, HCN2, HCRT, HCRTR2, HES5, HRH1, HTR1E, HTR2A, HTR3B, IL33, IMPG2, INPP4B, INSM1, IRX1, ISLR2, ITGA8, KALRN, KAT2B, KCNA2, KCNA3, KCNA4, KCNA6, KCNB1, KCNB2, KCNC1, KCNC4, KCNK4, KCNK9, KCNMA1, KCTD16, KIDINS220, LBX1, LDLRAD4, LGR5, LHFPL5, LHX1, LMTK1, LRRC4C, LRRC7, LRRN3, LRRTM1, LRRTM2, MGLL, MLLT3, MMD2, MMP28, MT3, MTTP, MYT1, NAPB, NBL1, NCAM1, NCAN, NDP, NDRG4, NEFL, NELL1, NEURL1, NEUROD1, NEUROD2, NME5, NOG, NR2E1, NR4A2, NRCAM, NRP1, NRXN1, NRXN3, NTN1, NTRK2, NTSR1, ONECUT2, OPN1SW, OPRL1, OPRM1, PAK3, PAX3, PAX6, PAX7, PBX3, PCDH8, PCLO, PCP4, PDE1B, PDE1C, PDE4D, PDE7B, PIK3R1, PIRT, PLCD4, PLCE1, PLCL1, PLXNA2, PODN, POU2F2, POU3F3, POU4F1, POU4F2, PPARG, PPFIA2, PRKCE, PRKN, PRLHR, PTGER3, PTPRO, RARB, RCAN2, RELN, RGCC, RIMS1, RSAD2, RSPO2, RYR3, SCN1A, SCN2A, SCN3A, SCN7A, SCN9A, SEMA3C, SEMA3E, SEMA6D, SEPTIN3, SEPTIN5, SEZ6, SHANK1, SHH, SIX2, SIX3, SLC16A6, SLC17A8, SLC1A2, SLC1A3, SLC1A4, SLC22A4, SLC24A4, SLC26A1, SLC32A1, SLC40A1, SLC6A1, SLC7A14, SLC8A1, SLC8A3, SLIT2, SMPD3, SNAP25, SNCA, SOBP, SOX1, SOX18, SPTBN4, SRCIN1, SRPX2, STX1B, STXBP1, SYN1, SYNGR1, SYNPR, SYT1, SYT11, SYT4, SYT7, TENM4, TF, TGFB2, TH, TLR9, TNR, UCN, ULK2, UNC5C, VAMP2, VHLL, ZFHX3
Column: mmc2.xlsx-Table_S1A-Unnamed_26

Genes (274): ABCB11, ABCC9, ADRA1B, AGTR2, AHNAK2, AKAP6, ALB, ALK, ANK2, APBB1, APLP1, APOD, AQP8, ARNT2, ARRB1, ASCL1, ASIC4, ASTN1, ATAT1, ATP1A3, ATP1B1, ATP2B2, ATP2B3, ATP6V1B1, ATP6V1G2, BCL2, BEND6, BLK, BRINP2, BRS3, C5AR1, CACNA1C, CACNA1D, CACNA1E, CACNA1I, CACNG1, CACNG4, CADPS, CAMK2A, CAMK2B, CASQ2, CDH13, CDH18, CDHR2, CDK5R1, CEND1, CGA, CHAT, CHRM1, CHRM5, CHRNA4, CHRNA6, CHRNB2, CITED1, CNGA3, CNIH2, CNR1, CNTN1, COL3A1, CPE, CPLX1, CPLX2, CPLX3, CPNE5, CRH, CRHBP, CRHR1, CRYGC, CTNNA2, CTSS, DACT3, DCC, DCX, DLL4, DMRTA2, DMTN, DNM3, DPP6, DRD1, DRD2, DRD5, DSCAM, ELAVL4, EMX2, ENC1, EPHB3, EPS8, ERC2, FABP7, FBXL2, FGF1, FGF13, FGF14, FGF17, GABBR2, GABRA1, GABRG1, GATA3, GLRA1, GLRA2, GPR37L1, GPR52, GRIA2, GRIK1, GRIK2, GRIK4, GRIN1, GRIN2B, GRM1, HCN2, HCRT, HES5, HTR2A, IL33, INPP4B, ITGA8, KAT2B, KCNA2, KCNA4, KCNA6, KCNB1, KCNB2, KCNC1, KCNC2, KCNC4, KCND3, KCNH1, KCNIP4, KCNK4, KCNMA1, KIF26B, KLHL1, LGR5, LHX1, LMTK1, LRRC24, LRRC4C, LRRC7, LRRTM2, MDGA2, MT3, MYH7, MYO16, MYO5A, NALCN, NAPB, NBL1, NCAM1, NCS1, NDRG4, NEFL, NEURL1, NEUROD1, NEUROD2, NKX2-2, NLGN3, NOG, NPAS4, NPPA, NR2E1, NR4A3, NRCAM, NRG1, NRP1, NRSN1, NRXN1, NRXN2, NRXN3, NTM, NTN1, NTNG1, NTRK2, NTSR1, NYAP2, OMG, OPN1SW, OPRL1, OPRM1, OTP, P2RX6, PAK3, PALM, PAX2, PAX5, PAX6, PBX3, PCDH8, PCP4, PCSK1, PDE10A, PDE1B, PDE4B, PDZD7, PEX5L, PIK3R1, PITX2, PLCE1, PLXNA4, POU3F2, POU4F2, PPFIA2, PRELP, PRKCE, PRKN, PRRX1, PTGER3, PYGO1, RAB3C, RARB, RBFOX1, RBP4, RELN, RETREG1, RIMS1, RSPO2, RXFP2, S1PR1, SCHIP1, SCN1A, SCN2A, SCN2B, SCN3A, SCN3B, SCN7A, SCN9A, SEMA3C, SEMA3E, SEMA6D, SHH, SHISA7, SIX2, SLC17A6, SLC17A8, SLC1A3, SLC1A4, SLC26A1, SLC30A10, SLC30A8, SLC32A1, SLC5A7, SLC6A5, SLC6A7, SLC8A3, SLIT1, SLITRK6, SNAP25, SNAP91, SNCA, SNCB, SNCG, SOX1, SPTBN4, STX1B, SYN1, SYN2, SYNJ1, SYP, SYT5, SYT7, TENM4, TFAP2A, TFAP2B, TGFB2, TLR9, TNR, TRH, TRIM9, ULK2, UNC5C, UNC79, VAMP2, VHLL, VSTM2L, WNT4
Column: mmc2.xlsx-Table_S1A-Unnamed_27

Genes (261): ABCB11, ABCC9, ADRA1A, AKAP6, ALK, AMPH, ANK2, APBA1, APBB1, APOD, ARID5B, ARRB1, ASCL1, ATP13A4, ATP1A3, ATP1B1, ATP2B2, ATP2B3, ATP6V1B1, ATP6V1G2, BCAN, BCL2, BLK, BRINP2, BTLA, C5AR1, CACNA1C, CACNA1D, CACNA1E, CACNA1I, CACNG4, CADM3, CADPS, CAMK2B, CASQ2, CD274, CDK5R1, CHAT, CHRM1, CHRM2, CHRM5, CHRNA2, CHRNA4, CHRNA6, CHRNB2, CITED1, CLIC5, CNGB1, CNIH2, CNR1, CNTFR, CNTN4, COL3A1, CPLX1, CPLX3, CPNE5, CRH, CRHR1, CX3CL1, CXCR4, CYP4A11, DACT3, DCC, DCX, DDC, DGKI, DLL4, DNM3, DRD2, DRD5, DSCAM, EPHA5, ERBB4, ESAM, FAIM2, FGF13, FGF14, FGF17, GABRA1, GABRA2, GABRB1, GABRG2, GAD1, GATA3, GLRA1, GLRA2, GLRB, GPR149, GPR37L1, GREM2, GRIK1, GRIK2, GRIK3, GRIN1, GRIN2B, GRM3, GRM5, GRM7, HCN2, HCRT, HERC3, HRH1, HTR1E, HTR3B, HTR4, HTR5A, ID4, INPP4B, ISLR2, ITGA8, KALRN, KAT2B, KCNA6, KCNB1, KCNC1, KCNC2, KCNF1, KCNIP1, KCNJ2, KCNK10, KCNMA1, KCNMB2, KCNT1, KLHL1, LGI1, LGI3, LHFPL5, LHX2, LHX5, LMTK1, LRTM2, MAGEL2, MAPK11, MAPK8IP2, MGLL, MT3, MYO5A, MYT1, NCALD, NCAM1, NCAN, NDRG4, NEFL, NEFM, NEUROD1, NEUROD2, NKX2-2, NKX6-1, NLGN3, NPR3, NR2E1, NRCAM, NRG1, NRGN, NRN1, NRP1, NRXN1, NTN1, NTRK2, NTSR1, OMG, ONECUT2, ONECUT3, OPN1SW, OPRL1, OPRM1, OTP, P2RX6, PAK3, PALM, PAX3, PAX6, PAX7, PCDH15, PCDH8, PCSK1, PCSK2, PDE1C, PDE4B, PDE4D, PLA2G5, PLCB1, PLXNA2, PLXNA4, PLXNC1, POU2F2, POU4F1, POU4F2, PPARGC1A, PPFIA2, PPP3CC, PRKN, PROX1, PTGER3, PTPN5, PTPRM, PTPRN, PTPRQ, RAB3A, RAB3C, RASGRF1, RBP4, RELN, RETREG1, RGR, ROBO2, RSPO2, RUFY3, RUNDC3A, S1PR1, SCN1A, SCN2B, SCN3A, SCN3B, SCN9A, SEPTIN5, SEZ6, SGCZ, SH3GL2, SHH, SHISA7, SIX2, SLC45A1, SLC6A1, SLC6A11, SLC7A14, SLC8A1, SLC9A6, SLIT1, SLIT2, SLITRK3, SLITRK6, SNAP25, SNAP91, SNCA, SNCG, SORCS3, SOX14, SPOCK2, SPTBN4, STXBP1, SYNJ1, SYP, SYT1, SYT7, TAGLN3, TDO2, TFAP2D, TLR9, TLX3, TNR, TOM1L2, TRH, ULK2, UTS2, VHLL, VSTM2L, WNT7B, WNT9B, ZEB2, ZFHX3
Column: mmc2.xlsx-Table_S1A-Unnamed_28

Genes (268): ABCA12, AGTR2, AKAP6, AKR1C1, AMPH, ANK2, APBA1, APBA2, AQP8, ARRB1, ASCL1, ATP1A3, ATP1B1, ATP2B2, ATP2B3, ATP6V1B1, ATP6V1G2, ATXN1, BCL2, BEGAIN, BLK, BMP8A, BMP8B, BRINP2, BRS3, C5AR1, CACNA1C, CACNA1D, CACNA1E, CACNA1I, CACNG1, CACNG3, CACNG4, CADM1, CALB2, CARTPT, CASQ2, CBLN1, CD274, CDH13, CDKN2C, CELF4, CEMIP, CHRM1, CHRM2, CHRM5, CHRNA2, CHRNA4, CHRNA6, CHRNB2, CHRNB3, CITED1, CLSTN3, CNGA3, CNIH2, CNTFR, COL19A1, COL3A1, CPEB3, CPLX2, CPLX3, CPNE6, CRHBP, CRHR1, CRYGA, CTNNA2, CTSS, CX3CL1, CXCR4, CYP1A1, DCN, DCX, DLK2, DMRTA2, DNM3, DPP6, DRD1, DRD2, DRD5, DSCAM, EPHB1, ERBB4, FAT4, FGF1, FGF14, FGF17, FGF9, FLRT3, FOXA1, GABBR2, GABRA1, GABRA2, GABRA3, GABRB2, GABRG3, GABRR3, GAD2, GAP43, GATA3, GLIS3, GLRA1, GLRA2, GLRB, GPM6A, GRIA2, GRIK1, GRIK3, GRIK4, GRIN2B, GRIN2C, GRM3, GRM7, GSG1L, GSX1, HCN2, HCRT, HERC3, HES5, HPCA, HTR1E, HTR2A, HTR3B, ID4, IGF1, INPP4B, IRX3, ISLR2, ITGA8, KALRN, KAT2B, KCNB1, KCNB2, KCNC1, KCNC2, KCNC4, KCNH1, KCNH3, KCNIP1, KCNK10, KCNK9, KCNMB2, KCNS2, KIFAP3, KLHL1, LRRC26, LRRC7, MAPK8IP2, MDGA1, MS4A3, MT3, MTSS1, MTTP, MYO16, MYO5A, NBL1, NCAM1, NCS1, NEFL, NEURL1, NEUROD1, NEUROG1, NEUROG2, NKX6-1, NLGN3, NNAT, NOG, NPR3, NR2E1, NR4A2, NRCAM, NRP1, NRXN1, NRXN2, NRXN3, NTRK1, NTRK2, NTSR1, NYAP2, OMG, OPRL1, OPRM1, OPTN, P2RX6, PAK3, PALM, PAX5, PAX6, PCDH8, PDE1C, PDE4B, PDE4D, PIK3R3, PITX2, PLCB1, PLCD4, PLXNA4, PLXNC1, POU2F2, POU3F2, POU4F1, POU4F2, PPARG, PPARGC1A, PRKCE, PRKN, PROX1, PTGER3, PTPRN, PTPRN2, PTPRO, PTPRR, RAB3A, RCAN1, RELN, RFX4, RGCC, RIMS1, RPE65, RSPO2, SCN3A, SCN7A, SEMA3C, SEMA3E, SEMA6D, SEPTIN5, SEZ6L, SH3GL2, SHH, SHISA7, SIX2, SLC17A8, SLC1A1, SLC1A3, SLC30A8, SLC32A1, SLC40A1, SLC45A2, SLC6A7, SLC7A4, SLC8A1, SLCO1C1, SLIT1, SLIT2, SLITRK6, SNAP91, SNCA, SNPH, SOX1, SPTBN4, STOML1, STXBP1, SYT1, SYT11, SYT7, TAC1, TENM4, TFAP2B, TFAP2D, TH, TLR9, TLX3, UCN, ULK2, UNC5C, VAMP2, VCAM1, WNT9B, ZFHX3
Column: mmc2.xlsx-Table_S1A-Unnamed_29

Genes (269): ABCA12, ABCB11, ABCC9, ACTL6B, AGAP2, AKAP6, ALK, AMPH, ANK2, APBA1, APBA2, APBB1, ARRB1, ASCL1, ATP1A3, ATP1B1, ATP2B2, ATP2B3, ATP6V1B1, ATP6V1G2, BAIAP3, BCAN, BCL2, BHLHE22, BRS3, C5AR1, CACNA1C, CACNA1E, CACNA1I, CACNG1, CACNG2, CACNG3, CADPS, CALB2, CAMK2A, CASQ2, CD8A, CDHR2, CDK5R1, CDKN2D, CHODL, CHRM1, CHRM2, CHRM5, CHRNA2, CHRNA4, CHRNA6, CHRNB2, CLSTN2, CLSTN3, CNR1, CPLX1, CPLX2, CPLX3, CRH, CRHR1, CRYGC, CTNNA2, CTNND2, DACT3, DCN, DCX, DDC, DLK2, DLL4, DNM3, DRD1, DRD2, DSCAM, DTX1, EBF1, ENC1, EPHB3, FAT4, FEV, FGF1, FGF13, FLRT1, FRMPD4, FXYD6, GABRA3, GABRA4, GABRA6, GABRB1, GABRB2, GABRG2, GABRR1, GAP43, GATA3, GFRA1, GLRB, GPR101, GPR149, GPR88, GRIA1, GRIA4, GRIK1, GRIN1, GRIN2B, GRIN2C, GRM1, GRM5, GRM7, HBEGF, HCRTR2, HES5, HPCA, HTR2A, IFIT5, IL1RAPL1, IL33, INPP4B, INSM1, IRX5, KALRN, KAT2B, KCNA2, KCNB1, KCNB2, KCNC1, KCNC2, KCNC4, KCNIP1, KCNJ2, KCNK10, KCNK4, KIFAP3, KLHL1, LDLRAD4, LGI1, LGR5, LHX1, LHX2, LHX5, LMTK1, LRRC4C, MAPK8IP2, MDGA1, MESP1, MLN, MSTN, MT3, MYO5A, MYT1, NAPB, NBL1, NCAM1, NCAM2, NEFL, NELL1, NEURL1, NEUROD1, NEUROD2, NFASC, NFIA, NKX6-1, NLGN3, NMUR2, NPPA, NR4A3, NRCAM, NRGN, NRP1, NRXN1, NRXN3, NTN1, NTRK1, NTRK2, NTSR1, OMG, OPN1SW, OPRM1, OPTN, PAK3, PALM, PAX2, PAX6, PCP4, PCSK1, PCSK1N, PDE4D, PLCXD2, PLXNA2, PLXNC1, PODN, POU3F2, POU4F1, POU4F2, PPARG, PRDM8, PRKCE, PRKN, PROX1, PTGER3, PTGFR, PTPRM, PTPRN, PTPRN2, PTPRQ, RAB3A, RBFOX1, RCAN2, RELN, RGCC, RGS4, RIMS1, RPE65, RUFY3, RUNDC3A, SARM1, SCN1A, SCN3B, SCN7A, SEMA3E, SEMA6D, SEPTIN5, SHH, SIX3, SLC16A6, SLC17A8, SLC1A2, SLC30A8, SLC32A1, SLC4A10, SLC5A7, SLC6A11, SLC6A5, SLC8A3, SLC9B2, SLITRK6, SNAP25, SNCA, SNCB, SNPH, SOBP, SOSTDC1, SOX14, SOX18, SPOCK2, SPOCK3, SPTBN4, STOML1, SV2B, SYNGR1, SYT11, SYT4, SYT7, TFAP2B, TH, THRA, TLR9, TLX3, TMC2, TMOD2, TNR, TRPM8, UCN, ULK2, UNC5C, VAMP2, VAX2, VSTM2L, VWC2L, WNT4, WNT7A, WNT7B, ZEB2, ZFHX3, ZNF536
Column: mmc2.xlsx-Table_S1A-Unnamed_30

Genes (262): ABCB11, AGAP2, AKAP6, ALK, ANK2, APBA2, APBB1, ARRB1, ASCL1, ATP1A3, ATP2B2, ATP2B3, ATP6V1B1, ATP6V1G2, BCL2, BMP8A, BRINP2, BSN, C5AR1, CACNA1C, CACNA1D, CACNA1I, CACNG1, CACNG2, CACNG4, CADM1, CADPS, CALB2, CAMK2A, CAMK2B, CARTPT, CASQ2, CDK5R1, CDKN2C, CHAT, CHRM2, CHRM5, CHRNA2, CHRNA4, CHRNA6, CHRNB2, CHRNB3, CNIH2, CNTFR, CPE, CPEB4, CPLX1, CPLX2, CPNE5, CRH, CRHR1, CTNND2, CXCR4, CYP4A11, DACT1, DACT3, DCC, DCN, DCX, DGKI, DLL4, DNM3, DPP6, DRD1, DRD2, DRD5, DSC1, EMX2, ENC1, ENPP2, ERC2, FFAR4, FGF13, FGF9, FOXA1, FRMPD4, GAB2, GABRA4, GABRA6, GABRR3, GDPD5, GFRA2, GLRA1, GLRA3, GPR149, GRIA2, GRIK1, GRIK2, GRIN1, GRIN2B, GRM3, GRM7, GSX1, GUCY1A1, GUCY1A2, HCN2, HCRT, HES4, HRH1, HTR2A, HTR3B, IL33, IMPG2, IRX5, ISLR2, ITGA8, KALRN, KCNA2, KCNA3, KCNB1, KCNB2, KCNC1, KCNC2, KCNC4, KCND3, KCNIP1, KCNJ3, KCNK10, KCNK4, KCNK9, KIRREL3, KLHL1, LHX1, LHX2, LMTK1, LMX1A, LRRTM1, MAPK10, MAPK11, MARCHF1, MGLL, MLLT11, MT3, MTTP, MYO5A, NANOS1, NAPB, NBL1, NCAM1, NEFL, NEURL1, NEUROD1, NEUROD2, NEUROD6, NEUROG1, NFIX, NKX6-1, NMUR2, NNAT, NPPA, NPR3, NR2E1, NR4A2, NRCAM, NRG1, NRGN, NRP1, NRXN1, NRXN3, NTN1, NTRK1, NTSR1, OLFM3, OPRL1, OPRM1, P2RX6, PAK3, PAX2, PAX6, PAX7, PCP4, PCSK1, PDE10A, PDE11A, PDE1C, PDE4B, PDZD7, PIK3R1, PITPNM3, PITX2, PLCB1, PLXNA2, POU4F1, PPFIA2, PRKN, PRLHR, PROX1, PTGER3, PTPRM, PTPRN2, PTPRO, PTPRQ, RAB3A, RARB, RASGRF1, RELN, RFX4, RIMS1, RIT2, RSPO2, S100B, S1PR1, SCN1A, SCN2A, SCN9A, SEMA3C, SEMA3E, SHANK1, SIRT2, SIX2, SIX3, SKOR2, SLC1A3, SLC30A8, SLC32A1, SLC45A2, SLC4A10, SLC6A5, SLC7A4, SLC9A2, SLIT1, SLIT2, SNAP25, SNAP91, SNCA, SNCG, SNTG1, SOX1, SPOCK2, SPTBN4, SRPX2, SRRM4, STXBP1, SV2B, SYN2, SYNE1, SYNJ1, SYNPR, SYP, SYT5, SYT7, TAC1, TENM4, TFAP2D, TG, TH, TIGIT, TLR9, TPBGL, TRH, TRPC3, TRPM8, UCN, VAMP2, VGF, VSTM2L, WNT7A, WNT7B, WNT9B, ZEB2, ZFHX3, ZNF536
Column: mmc2.xlsx-Table_S1A-Unnamed_31

Genes (271): ABCA10, ABCA12, ABCC9, AKAP6, AKR1C1, ANK2, APBB1, APOD, AQP8, ASCL1, ATP1A3, ATP1B1, ATP2B2, ATP2B3, ATP6V1B1, ATP6V1G2, BAIAP3, BCL2, BHLHE22, BLK, BMP8A, BRS3, BSN, C5AR1, CA12, CACNA1C, CACNA1E, CACNA1I, CACNG1, CACNG4, CALB2, CAMK2A, CAMK2B, CARTPT, CASQ2, CBLN1, CD163, CD274, CDK5R1, CDK5R2, CDKN2D, CHL1, CHRM5, CHRNA2, CHRNA4, CHRNB2, CHRNB3, CITED1, CLIP3, CLSTN3, CNIH2, CNR1, CNTN4, CNTN6, COL3A1, CPEB4, CPLX1, CPNE5, CPNE6, CRH, CRHBP, CRHR1, CYP1A1, DBX1, DCC, DDC, DGKI, DKK3, DLG2, DLK1, DLL4, DOC2B, DPP6, DRD1, DRD2, DSCAM, ELAVL4, ENC1, ENPP2, EPHA5, ESRRG, FAT4, FGF13, FGF14, FRY, FSCN2, FXYD6, GABBR2, GABRA6, GABRB1, GATA3, GLRA1, GLRA2, GLRA3, GLRB, GNAO1, GNG3, GPM6A, GPR101, GPR149, GPR179, GRIA2, GRIA4, GRIK1, GRIK2, GRIK4, GRIN1, GRIN2B, GRIN2C, GRM1, GRM7, GRP, GSX1, GUCY1A1, GUCY1B1, HCN2, HCRTR1, HES5, HOPX, HPCA, HTR2A, HTR3B, INPP4B, IRX3, ISLR2, KAT2B, KCNA2, KCNA4, KCNB1, KCNB2, KCNC1, KCNC4, KCND3, KCNF1, KCNIP4, KCNJ2, KCNJ5, KCNJ9, KCNK10, KCNQ3, LGI1, LHX1, LHX5, LMTK1, LMX1B, LRRC4C, LRRTM3, MAPK10, MAPK8IP2, MDGA1, MGLL, MT3, MYO5A, MYT1, NALCN, NANOS1, NBL1, NCAM1, NDRG1, NEFL, NEK10, NEUROD1, NEUROD2, NEUROG1, NHLH1, NKX6-1, NLGN3, NMUR2, NOG, NPAS3, NPAS4, NPNT, NPPA, NRGN, NRP1, NRXN1, NRXN2, NSF, NTRK1, NTRK2, NTSR1, NYAP2, OPN1SW, OPRL1, OPRM1, OPTN, PAK3, PALM, PALMD, PAX6, PBX3, PCDH17, PCDH7, PCP4, PCSK1, PDE1C, PDE4B, PDE4D, PITX2, PLCE1, PLXNA4, POU4F1, POU4F2, PPARG, PRKN, PROX1, PTGDS, PTGER3, PTPRN2, PTPRR, RAB3A, RAPGEF4, RARB, RASGRF1, RCAN1, RELN, RFX4, RIMS1, ROBO2, RSPO2, RUFY3, RXFP2, SARM1, SCN1A, SCN2A, SCN2B, SCN3B, SCRT1, SEMA3C, SEMA6D, SEZ6L, SHH, SLC17A6, SLC17A8, SLC1A4, SLC22A4, SLC30A8, SLC43A2, SLC4A10, SLCO1C1, SLITRK6, SMARCD3, SNAP25, SNCA, SNCB, SNPH, SOBP, SPOCK3, SPTBN4, SV2B, SYNJ1, SYP, SYT1, TFAP2B, TFAP2D, TH, TMC2, TMOD2, TNR, TRPC7, TRPM8, ULK2, UTS2, VAMP2, VAX2, VWC2, VWC2L, WNT4, WNT9B, ZBTB20, ZFHX3
Column: mmc2.xlsx-Table_S1A-Unnamed_32

Genes (257): ABCA9, AGAP2, AKAP6, AMPH, APBA1, APBB1, APOD, ASCL1, ASIC4, ATAT1, ATP1A3, ATP1B1, ATP2B2, ATP2B3, ATP6V1B1, ATP6V1G2, BARHL2, BCL2, BHLHE22, BMP8B, BRINP2, BRS3, C5AR1, CACNA1C, CACNA1D, CACNA1I, CACNG1, CADM3, CAMK2A, CAMK2B, CASQ2, CDH13, CDK5R1, CDK5R2, CELF4, CHD5, CHRM1, CHRM5, CHRNA2, CHRNA4, CHRNA6, CHRNB2, CHRNB3, CITED1, CLCN4, CNGB1, CNR1, CNTN4, CNTN5, COL3A1, CPEB3, CPLX1, CPNE5, CPNE6, CRH, CRHBP, CRHR1, CYP4A11, DACH1, DCC, DCLK2, DCN, DCX, DGKI, DMRTA2, DMTN, DRD1, DRD2, DRD5, DSCAM, ELAVL4, EN1, EPHB1, EPS8, FAT4, FGF14, FGF17, FGF5, FOXA1, GABRA1, GABRB1, GABRB2, GABRG2, GATA3, GGTA1, GLRA1, GLRA2, GLRA3, GLRB, GPR149, GPR37L1, GRIA1, GRID1, GRIK1, GRIK3, GRIN1, GRIN2B, GRM3, GRM7, GUCY1A2, HCN2, HCRTR2, HES5, HPCA, HTR3B, IL33, IMPG2, IRX3, ITGA8, KAT2B, KCNA2, KCNA6, KCNC1, KCNC2, KCND3, KCNF1, KCNH1, KCNJ2, KCNJ3, KCNJ6, KIAA0319, KLHL1, L1CAM, LBX1, LDLRAD4, LHX1, LMTK1, LMX1A, LRRC24, LRRC4C, LRRN3, LRRTM1, LRRTM2, MDGA1, MESP1, MT3, MYO5A, MYT1, NALCN, NBL1, NCAM1, NEFL, NEK10, NEUROD1, NEUROD2, NEUROD6, NEUROG1, NKX2-2, NKX6-1, NMUR2, NOG, NPAS4, NPPA, NR2F1, NRP1, NRXN1, NRXN2, NTN1, NTN4, NTRK1, NTRK2, NTSR1, NXPH4, NYAP2, OMG, OPRL1, OPRM1, OPTN, PAK3, PAX1, PCDH8, PCP4, PCSK1, PDE11A, PDE1C, PDE4B, PDE4D, PEG3, PIK3R1, PIRT, PLCB1, PLXNA4, PLXNC1, POU3F2, PPARG, PPFIA2, PRKCE, PRKN, PROX1, PTGER3, PTPRN, PTPRO, RAB27B, RAB3A, RBFOX1, RBP4, RHCE, ROBO2, RRAD, RUFY3, RXFP3, S100B, SCN2A, SCN2B, SCN3A, SEMA3E, SGCD, SLC17A8, SLC1A1, SLC1A3, SLC30A8, SLC32A1, SLC5A1, SLC6A17, SLC6A5, SLC7A14, SLC9A6, SLIT1, SLIT2, SLITRK6, SNAP25, SNAP91, SNCA, SNCB, SPTBN4, SRCIN1, STXBP1, SYN1, SYNE1, SYNJ1, SYT1, SYT11, SYT4, SYT7, TECTB, TENM4, TFAP2B, TFAP2D, TG, TH, TLR9, TLX3, TMC2, TRH, TRPM8, TSC22D3, UCN, ULK2, UNC5C, VAX2, VCAM1, VSTM2L, VWC2L, WNT7A, WNT7B, ZEB2, ZFHX3
Column: mmc2.xlsx-Table_S1A-Unnamed_33

Genes (247): ABCA8, ABCC9, AKAP6, ANK2, AQP8, ARNT2, ARRB1, ASCL1, ATP1A3, ATP2B2, ATP6V1G2, B3GALNT1, BCL2, BMP8A, BSN, C5AR1, CACNA1C, CACNA1D, CACNA1E, CACNA1I, CACNG1, CADM3, CALB2, CALY, CAMK2B, CASQ2, CATSPERG, CDK5R1, CGA, CHL1, CHRM1, CHRNA2, CHRNA4, CHRNA6, CHRNB2, CHRNB3, CNGB1, CNIH2, CNTN2, CPE, CPEB4, CPLX2, CPNE5, CRH, CRHBP, CRHR1, DACT3, DBX1, DCC, DCX, DNM3, DRD1, DRD2, DRD5, DRGX, DSC1, DSCAM, EN2, ENPP3, EPHB3, EPS8, ERBB4, FAIM2, FGF13, FGF14, FGF17, GABRA2, GABRB2, GABRG1, GLRA1, GLRB, GPM6A, GPR101, GPR83, GPR88, GRIA1, GRIA2, GRIK1, GRIK2, GRIN1, GRIN2B, GRIN2C, GRIN3A, GRM1, GRM7, GUCY1A1, HBEGF, HCN2, HCRT, HRH1, HTR2A, IGF1, IL33, INPP4B, IRX1, IRX3, ITGA8, KAT2B, KCNB1, KCNB2, KCNC1, KCNC2, KCNF1, KCNH1, KCNIP4, KCNJ2, KCNJ5, KCNJ9, KCNK10, KCNMB2, KLHL1, L1CAM, LDLRAD4, LGI1, LHX1, LHX2, LMTK1, LMX1B, LRRC4B, LRRC4C, LRTM2, MAPK11, MDGA1, MEGF9, MGLL, MOV10L1, MYH7, MYO5A, MYT1, NALCN, NBL1, NCAM1, NCAN, NCS1, NEFL, NEUROD2, NFIX, NKX2-2, NKX6-1, NLGN3, NNAT, NPNT, NPPA, NPR3, NR4A2, NRCAM, NRP1, NRXN1, NSF, NTN1, NTNG2, NTRK2, NTSR1, OMG, OPN1SW, OPRL1, OPRM1, OPTN, OTP, P2RX6, PAX2, PAX6, PBX3, PCDH7, PCDH9, PCSK2, PDE11A, PDE1C, PDE4B, PDE4D, PIRT, PLXNA2, PLXNA4, POU3F2, POU4F1, PPARG, PRKCE, PRKN, PTGDS, PTGER3, PTPRM, PTPRN, PTPRN2, PTPRO, RAB27B, RARB, RBP4, RCAN2, RYR3, SCN2A, SCN2B, SCN3A, SCN3B, SCN7A, SEMA3C, SEMA3E, SGCG, SHANK1, SIX2, SIX3, SLC17A8, SLC1A2, SLC30A8, SLC4A10, SLC6A1, SLC8A1, SLC8A3, SLC9A6, SLCO1C1, SLIT1, SLIT2, SNCA, SOBP, SOX1, SOX18, SOX5, SOX6, SPOCK1, SPTBN4, SRCIN1, STX1B, STXBP1, SYN2, SYNJ1, SYT1, SYT4, SYT5, TBX2, TG, TGFB2, TH, TLR9, TMEM163, TNR, TPBGL, TRH, TRPM8, TSHZ1, TTC3, UCN, VAMP2, VWC2L, WNT4, WNT7B, WNT9B, ZEB2, ZNF536
Column: mmc2.xlsx-Table_S1A-Unnamed_34

Genes (249): ABCB11, AGAP2, AKAP6, AKR1C1, ANK2, APOD, ARNT2, ASTN1, ATP1A3, ATP2B2, ATP2B3, B3GALT2, BCAN, BCL2, BLK, BMP8A, BRINP2, C2CD2L, C5AR1, CACNA1C, CACNA1D, CACNA1E, CACNA1I, CADPS, CAMK2A, CAMK2B, CARTPT, CASQ2, CBLN2, CDH13, CDH7, CDK5R1, CDK5R2, CGA, CHAT, CHD5, CHL1, CHRM1, CHRM5, CHRNA4, CHRNA6, CHRNB2, CHRNB3, CLSTN2, CNGA3, CNGB1, CNR1, CNTN2, CNTN4, CPEB3, CPLX1, CPLX2, CPLX3, CPNE5, CPNE6, CRH, CRHBP, CRHR1, CTNND2, CTSS, DBX1, DCC, DGKI, DLL4, DNM3, DRD1, DRD2, DRD5, DSCAM, DTX1, ENC1, ENPP3, EPHA5, EPHB1, ERC2, EVI5L, FAIM2, FAT4, FGF13, FGF14, FGF17, FLRT3, FXYD6, GABBR2, GABRA3, GABRG1, GABRG2, GNG2, GPR149, GPR88, GRIA2, GRIA4, GRIK2, GRIN1, GRIN2B, GRM1, GRM3, GRM7, GUCY1B1, HCN2, HCRT, HCRTR1, HES5, HPCA, HSPA6, HTR2A, IL1RAPL1, IL33, IRX5, KAT2B, KCNA2, KCNB2, KCNC1, KCNH1, KCNH3, KCNIP1, KCNJ16, KCNJ2, KCNJ3, KCNK10, KCNK4, KCNK9, KCNMB2, KCNQ3, KIAA0319, KIF26B, LDLRAD4, LHX1, LHX5, LMTK1, LRRC4C, LRRN3, LRRTM2, MMD2, MT3, MYO5A, MYOM1, NCAM1, NEFL, NEGR1, NELL1, NEURL1, NEUROD1, NEUROD2, NEUROG1, NKX2-2, NKX6-1, NLGN3, NMUR2, NPAS4, NPR3, NR2E1, NR4A2, NRCAM, NRG1, NRGN, NRN1, NRP1, NRXN1, NTM, NTN1, NTN4, NTRK1, NTSR1, OMG, ONECUT3, OPRL1, OPRM1, OTP, PAX1, PAX2, PCDH8, PDE1B, PDE1C, PDE4D, PDE7B, PITX2, PLXNA4, POU3F3, PPFIA2, PRKCE, PRKN, PRLHR, PROX1, PTGER3, PTPRN2, RAB3A, RARB, RBP4, RCAN1, RIMS1, ROBO2, RPE65, RUFY3, RXFP2, S1PR1, SCN3A, SCN3B, SCN7A, SCN9A, SEZ6, SGIP1, SHH, SLC17A6, SLC17A8, SLC1A1, SLC1A3, SLC30A8, SLC32A1, SLC45A2, SLC5A1, SLC6A1, SLC6A7, SLC7A14, SLC9A6, SLC9B2, SLIT2, SLITRK6, SMPD3, SNCB, SNPH, SORCS3, SOX1, SPTBN4, SRCIN1, SRRM4, STX1B, SV2B, SYN1, SYP, SYT1, SYT16, SYT4, SYT5, SYT7, TBC1D30, TFAP2A, TFAP2D, TGFB2, TH, TLR9, TMC2, TNR, TPBGL, ULK2, UNCX, VAMP2, VWC2L, WNT9B
Column: mmc2.xlsx-Table_S1A-Unnamed_35

Genes (249): ACSL6, AGAP2, APBA1, APOD, ARRB1, ATP1A3, ATP2B2, ATP2B3, ATP6V1B1, BCAN, BCL2, BMP8A, BMP8B, BRS3, C5AR1, CACNA1C, CACNA1D, CACNA1E, CACNA1I, CACNG1, CADM3, CALB2, CALY, CARTPT, CASQ2, CD274, CDH8, CDK5R1, CEND1, CGA, CHL1, CHRM2, CHRNA2, CHRNA4, CHRNA6, CHRNB2, CHRNB3, CLCN4, CNGA3, CNGB1, CNIH2, CNR1, CNTFR, CNTN1, CNTN4, CPEB4, CPLX1, CPNE5, CPNE6, CRHBP, CRHR1, CTNNA2, CTSS, CXCR4, DACT3, DCX, DDC, DLG2, DLK2, DMRTA2, DNAJC6, DNM3, DRD1, DRD2, DRD5, DRP2, DSCAM, DTX1, ENC1, ENPP2, EPHB1, ERBB4, ERC2, FEV, FGF1, FGF17, FLRT1, FOXP2, GABRA4, GABRB2, GABRG2, GABRG3, GATA3, GLIS3, GLRA1, GNAT3, GPR149, GPR21, GPR52, GPR88, GRIA4, GRIK1, GRIK3, GRIN1, GRIN2B, GRM3, GRM7, HCN2, HCRTR2, HES5, HIVEP3, HPCA, HSPB7, HTR5A, IL1RAPL1, IL33, KCNA2, KCNB1, KCNB2, KCNC2, KCNIP1, KCNJ2, KCNJ3, KCNJ5, KCNK10, KCNK3, KCNK9, KIF26B, LGI1, LHX1, LHX2, LMX1A, LRRTM2, MAPK11, MAPK8IP2, MDGA2, MEGF9, MGAM, MGLL, MMD2, MT3, MTSS1, MYO5A, NALCN, NCAM1, NCAN, NEFL, NEURL1, NEUROD1, NEUROD2, NKX2-2, NKX6-1, NLGN3, NPPA, NPR3, NR2E1, NR4A2, NRCAM, NRG1, NRGN, NRP1, NRXN1, NSF, NTN1, NTRK1, NTRK2, ONECUT3, OPRL1, OPRM1, OPTN, OTC, PAK3, PAX2, PAX6, PCDH17, PCDH9, PCP4, PDE10A, PDE1B, PLCB1, PLCE1, PLXNA2, PLXNC1, POU4F1, PPARG, PRKCE, PRKN, PRRX1, PTGER3, RAB3A, RAB3C, RAB9B, RBP4, RELN, RFX4, RNF180, ROBO2, RUFY3, RYR3, S100B, S1PR1, SCGN, SCN7A, SCN9A, SEMA3E, SEMA6D, SEPTIN5, SGIP1, SIRT2, SKOR2, SLC18A3, SLC1A2, SLC1A4, SLC30A8, SLC40A1, SLC6A1, SLC6A11, SLC6A5, SLC8A1, SLC8A3, SLC9A6, SLIT1, SLITRK3, SMPD3, SNAP25, SNAP91, SNCA, SOSTDC1, SPEF2, SPTBN4, STMN2, STX12, STX1B, STXBP1, SV2B, SYNJ1, SYT1, SYT4, SYT5, TAL1, TBX2, TECTB, TFAP2B, TH, THRA, TLR9, TMC2, TNR, TRPC3, TSC22D3, TSHZ1, UCN, UNC13C, UNCX, VAMP2, VAX2, VWC2L, ZBTB7C, ZFHX3
Column: mmc2.xlsx-Table_S1A-Unnamed_36

Genes (246): AKAP6, APBA1, APBA2, APBB1, ASCL1, ATP13A4, ATP1A3, ATP1B1, ATP6V1G2, BARHL2, BCL2, BLK, BMP8A, BSN, C5AR1, CACNA1C, CACNA1D, CACNA1E, CACNA1I, CACNG3, CADM3, CADPS, CAMK2A, CAMK2B, CARTPT, CASQ2, CD274, CDH10, CDH7, CDK5R1, CELF4, CHAT, CHRNA2, CHRNA4, CHRNA6, CHRNB2, CHRNB3, CLCN4, CLSTN3, CNGA3, CNR1, CNTNAP4, CPEB4, CPNE5, CRH, CRHR1, CTNNA2, CTNND2, CTSS, CX3CL1, DCC, DCN, DGKI, DLL4, DMTN, DRD1, DRD2, DRD5, DSCAM, EBF1, ENC1, EPHB1, EPHB3, ERBB4, ESAM, EVI5L, FAIM2, FGF9, GAB2, GABRA6, GABRB2, GABRG3, GABRR1, GDPD5, GLIS3, GLRB, GNAO1, GNAT3, GPR21, GRID1, GRIK1, GRIK2, GRIK4, GRIN1, GRIN2B, GRIN2C, GRIN3A, GRM3, HBEGF, HCN2, HCRT, HCRTR1, HOPX, HRH1, HTR3B, ID4, IGF1, IL1RAPL1, INPP4B, IRX3, IRX5, KAT2B, KCNA3, KCNB2, KCNC4, KCNJ3, KCNJ5, KCNJ6, KCNK10, KCNK4, KCNK9, KCNMA1, KCNQ3, KIAA0319, L1CAM, LDLRAD4, LHX1, LMTK1, LMX1B, LRRTM2, MAGEL2, MAPK8IP2, MESP1, MGLL, MMD2, MT3, MYH7, MYO5A, NALCN, NBL1, NCALD, NCAM1, NCS1, NDRG1, NEFL, NEUROD1, NEUROD2, NEUROD4, NEUROD6, NEUROG1, NFIA, NKX2-2, NKX6-1, NLGN3, NMUR2, NNAT, NR2E1, NR2F1, NR4A2, NRCAM, NRG1, NRP1, NRXN1, NRXN3, NTN1, NTRK2, NTSR1, ONECUT1, ONECUT2, OPRL1, OPRM1, P2RX6, PAK3, PALM, PAX3, PBX3, PCDH17, PCDHGB6, PCLO, PCSK1, PDE4B, PDE4D, PDE7B, PDZD7, PIK3R1, PLCB1, POU3F2, PPARG, PPARGC1A, PPP2R5B, PRDM8, PRKCE, PROX1, PTGER3, PTPRN, RAB3A, RBP4, RELN, RGMB, ROBO2, ROPN1L, RPE65, RUFY3, RXFP2, S1PR1, SCN1A, SCN3B, SCN9A, SEPTIN5, SEZ6, SEZ6L, SHANK1, SHH, SIRT2, SLC18A3, SLC1A3, SLC1A4, SLC30A8, SLC40A1, SLC6A1, SLC8A1, SLC8A3, SLC9A6, SLCO1C1, SLIT1, SLIT2, SNAP25, SNCA, SNCB, SPTBN4, SVOP, SYN1, SYNGR1, SYNJ1, SYT4, SYT7, TECTB, TF, TLR9, TMOD2, TNR, TPBGL, TPO, TRIM9, TRPM8, UCN, ULK2, UNC5C, VAMP2, VWC2L, WLS, WNT7A, XPR1, ZEB2, ZFHX3, ZNF536
Column: mmc2.xlsx-Table_S1A-Unnamed_37

Genes (236): ACSL5, AKAP6, APBA2, APBB1, ATP1B1, ATP2B2, ATP6V1G2, ATP9A, ATXN1, BAIAP3, BARHL1, BBS5, BCL2, BHLHE22, BLK, BMP8A, BRINP2, BRS3, C2CD2L, C5AR1, CA12, CACNA1C, CACNA1D, CACNA1E, CACNA1I, CACNG1, CACNG2, CACNG4, CAMK2A, CAMK2B, CARTPT, CASQ2, CBLN1, CDH11, CDH8, CDK5R1, CDK5R2, CHL1, CHRM5, CHRNA4, CHRNA6, CHRNB2, CLCN4, CLSTN2, CNGB1, CNR1, CNTN1, COL3A1, CRH, CRHBP, CRHR1, CSMD1, CTNND2, DACT3, DCC, DLL3, DNM3, DRD1, DRD2, DRD5, DSCAM, EBF1, EMX2, EPHA5, EPHB1, EPHB3, ERBB4, FGF1, FGF17, FGF9, FXYD6, GABRB1, GABRR1, GLRA1, GNAT3, GNAZ, GPC5, GPR52, GPR88, GRIA2, GRIK1, GRIK4, GRIN1, GRIN2B, GRIN3A, GRM7, HCN2, HCRTR2, HSPB7, IL1RAPL1, IMPG2, INPP4B, INSM1, IRX1, KALRN, KAT2B, KCNA2, KCNA4, KCNB1, KCNC1, KCND3, KCNIP4, KCNJ16, KCNJ5, KCNJ6, KCNMB2, KCNQ3, KIFAP3, KLHL41, L1CAM, LMTK1, LMX1B, LRRC4C, LRRTM3, MAPK8IP2, MGAM, MMD2, MT3, MTSS1, MTTP, MYH15, MYO5A, NBL1, NCAM1, NDRG4, NEFL, NEGR1, NEUROD1, NEUROD2, NEUROG1, NKX2-2, NKX6-1, NMUR2, NOG, NPPA, NR4A2, NR4A3, NRCAM, NRG1, NRGN, NRXN1, NRXN2, NTN1, NTN4, NTRK1, NTRK2, NTSR1, OMG, OPN1SW, OPRL1, OPRM1, OR1F1, PAK3, PALM, PAX5, PCDHGA2, PDE10A, PDE1B, PDE1C, PDE4B, PDE4D, PEX5L, PIK3R1, PLA2G5, PLXDC1, PLXNA2, PLXNA4, PLXNC1, POU2F2, POU4F2, PPARG, PPARGC1A, PRKCE, PRKN, PTGER3, PTPRN2, PTPRO, RASGRP3, RBM24, RCAN1, RELN, RFX4, RPE65, RPH3A, RXFP2, S1PR1, SCN2A, SEMA3C, SEMA3E, SEMA6D, SEZ6, SHANK1, SHC2, SHH, SHISA7, SLC1A1, SLC22A4, SLC26A1, SLC30A8, SLC32A1, SLC6A1, SLC6A7, SLC8A3, SLC9A2, SLCO1C1, SLIT2, SLITRK6, SMPD1, SNAP25, SNAP91, SNCA, SNCB, SORCS3, SPTBN4, STX1B, STXBP1, SYN1, SYNJ1, SYT1, SYT5, TAC1, TFAP2A, TH, TLR9, TNR, TRH, TRPC7, TRPM8, UCN, UNC5C, UTS2, VSX2, VWC2L, WLS, WNT4, ZNF503
Column: mmc2.xlsx-Table_S1A-Unnamed_38

Genes (239): ABCC9, AGAP2, AKAP6, APC2, APOD, ARRB1, ASCL1, ATP2B2, ATP2B3, BARHL2, BCL2, BMP8B, BRINP2, BSN, C2CD2L, CACNA1C, CACNA1D, CACNA1E, CACNA1I, CACNG1, CACNG4, CAMK2A, CAMK2B, CARTPT, CD8A, CDH10, CDH12, CDK5R1, CDK5R2, CGA, CHAT, CHD5, CHL1, CHRNA4, CHRNA6, CHRNB2, CHRNB3, CLSTN3, CLVS1, CNGA3, CNGB1, CNR1, CNTN4, COL19A1, COL3A1, CPE, CPLX3, CRH, CRHBP, CRHR1, CRYGA, CTNNA2, DBX1, DCC, DCX, DGKI, DLG2, DPP6, DRD1, DRD2, DRD5, DSCAM, EN1, ENKUR, EPHA5, EPHB1, FAIM2, FGF13, FGF14, FGF5, FGF9, GABRB2, GLRA1, GLRA3, GNAO1, GPR149, GPR21, GRIA1, GRIA4, GRIK2, GRIN1, GRIN2B, GRM7, GUCY1A1, HCN2, HIVEP3, HOPX, HPCA, IGF1, IL33, IRX5, ITGA8, KALRN, KCNA6, KCNB2, KCNC2, KCNC4, KCNF1, KCNIP4, KCNJ16, KCNJ6, KCNK10, KCNK4, KCNMA1, KCNMB2, KCNS2, LAMB4, LHX1, LMX1A, LMX1B, LRRC4C, LRRTM1, MAPK10, MGLL, MT3, MYO5A, NALCN, NAPB, NBL1, NCAM1, NCS1, NDP, NEFL, NEURL1, NEUROD1, NEUROD2, NEUROD4, NFIX, NKX2-2, NKX6-1, NLGN3, NMUR2, NOG, NPNT, NPPA, NR4A2, NRCAM, NRGN, NRP1, NRXN1, NSF, NTM, NTRK1, NTRK2, NTSR1, OMG, OPN1SW, OPRL1, OPRM1, OR1F1, OTC, OTP, P2RX6, PAK3, PAPPA, PAX6, PCDH15, PCDH17, PCDHB14, PCLO, PDE4D, PLA2G5, PLCB1, PLCE1, PLCL1, PLXNA4, PLXNC1, POU3F2, PPARG, PPP2R5B, PRKCE, PRKN, PROX1, PTGER3, PTPRN, RAB3A, RASGRF1, RFX4, RIMS1, RUFY3, RUNDC3A, S100B, S1PR1, SCN2B, SCN3B, SEZ6, SHANK1, SHH, SIRT2, SLC17A8, SLC18A3, SLC1A1, SLC1A2, SLC22A4, SLC30A8, SLC40A1, SLC43A2, SLC4A10, SLC6A11, SLC8A1, SLC9A2, SLC9A6, SLCO1C1, SLITRK3, SLITRK6, SMPD3, SNAP25, SNCA, SNCB, SOX5, ST3GAL5, STX1B, STXBP1, SV2B, SYBU, SYNGR1, SYNJ1, SYT1, SYT4, TAC1, TDO2, TFAP2B, TH, TLR9, TMOD2, TNR, TPBGL, TRH, TRIM9, TRPC3, TRPM8, TSC22D3, TSHZ1, UCN, ULK2, UNC13C, VAMP2, VCAM1, ZNF536
Column: mmc2.xlsx-Table_S1A-Unnamed_39

Paper: PMC5236011 (part 2 of 14)
